Paper: PMC4491859
Source: Rummagene, which extracts columns of genes from supplementary tables. Genes are given as human symbols even where the study used another organism, and not in the table's order.

Column: nutd20157a.nxml--Nearest_gene
Caption: **Table 1**  Results of the six SNPs tested for association with log(BMI) in the Bt20 cohortGNPDA2MTCH2NEGR1SH2B1STK33TMEM18
Genes (6): NEGR1, TMEM18, MTCH2, SH2B1, STK33, GNPDA2
